Paper: PMC9703567
Source: Rummagene, which extracts columns of genes from supplementary tables. Genes are given as human symbols even where the study used another organism, and not in the table's order.

Column: DataSheet_1.docx-5-Variables
Caption: quantification and detection of DNA integrity were performed by a Qubit 3.0 fluorometer ( **Table S1**)  Click here for additional data file
Genes (10): IFNGR2, TBCK, BAIAP2L1, ZNF750, CFLAR, ARB2A, HERPUD2, NUP85, FBXO45, MSH6

Column: DataSheet_1.docx-7-Genename
Caption: quantification and detection of DNA integrity were performed by a Qubit 3.0 fluorometer ( **Table S1**)  Click here for additional data file
Genes (8): PDE4D, AUTS2, EYS, RBFOX1, DAB1, CNTNAP2, ASIC2, DLG2

Column: DataSheet_1.docx-7-Size_bp
Caption: quantification and detection of DNA integrity were performed by a Qubit 3.0 fluorometer ( **Table S1**)  Click here for additional data file
Genes (8): MAGI2, PCDH15, ANKS1B, CSMD1, DMD, NAALADL2, NRXN3, MACROD2

Column: DataSheet_1.docx-7-Size_bp_1
Caption: quantification and detection of DNA integrity were performed by a Qubit 3.0 fluorometer ( **Table S1**)  Click here for additional data file
Genes (7): RBFOX1, AUTS2, EYS, ASIC2, DAB1, DLG2, PDE4D
